Paper: PMC11167151 (part 1 of 3)
Gene lists read by software from the paper's tables and supplementary files (Rummagene). Names were converted to human gene symbols, whatever the organism studied; row order is not kept.

Column: MCO2-5-e588-s001.xlsx-S1-MaS-DEGs-Table_S1_Differentially_expressed_genes_associated_with_graft_macrosteatosis
Genes (959): A1BG, AADAT, AASS, ABCA13, ABCA6, ABCA9, ABCB11, ABCC6, ABCG5, ABCG8, ABHD10, ABHD14A, ABHD17B, ABI1, ABTB2, ACADL, ACADSB, ACAT2, ACKR3, ACOX2, ACSF2, ACSM5, ACTR3B, ACVR1, ACY3, ADAM11, ADAMTS17, ADAMTS3, ADAMTS4, ADGRA3, ADHFE1, ADORA2A, ADORA3, ADPRH, ADPRM, AFDN, AGMO, AGXT, AHCYL1, AKAP10, AKAP5, AKAP6, AKR1A1, AKR1C8, AKR1E2, AKR7A3, AKTIP, ALDH7A1, ALDH8A1, ALDOC, ALG13, ALG2, ANGEL1, ANKAR, ANKRD28, ANKRD33B, ANOS1, ANXA13, ANXA5, ANXA6, AP1S3, AP5M1, APLNR, APOA4, APOE, APOL5, APTX, AQP1, ARFIP2, ARG1, ARHGAP18, ARHGAP32, ARHGAP33, ARHGEF3, ARHGEF9, ARID3C, ARID4A, ARL1, ARMC1, ARMCX3, ARMCX4, ARPC5L, ARPP21, ART4, ASF1A, ASGR2, ASIP, ASPDH, ASS1, ASTN1, ATG5, ATP13A3, ATP1B3, ATP5IF1, ATP5PO, ATXN3, AUTS2, AZU1, BACE1, BAZ2A, BBLN, BBOF1, BCKDHB, BCL11B, BCL2L2, BCL6B, BCO1, BCO2, BDH1, BDNF, BEAN1, BEX5, BHMT, BHMT2, BLK, BMP8A, BPGM, BPHL, BPNT1, BRD3, BRIP1, BTBD8, BTC, BTF3L4, BTRC, BYSL, C11orf52, C12orf60, C12orf76, C17orf100, C1RL, C1orf210, C1orf53, C1orf56, C21orf58, C2orf72, C3orf62, C6, C6orf62, C8orf82, CA14, CACHD1, CACNA1H, CADM4, CAMK1D, CAND2, CANX, CARD8, CARF, CARS1, CASTOR1, CBARP, CBX1, CCDC125, CCDC14, CCDC149, CCDC180, CCDC181, CCDC191, CCDC32, CCDC38, CCDC69, CCDC86, CCL14, CCL16, CCNB1IP1, CCNG1, CCNG2, CCNT1, CCNT2, CD200, CD28, CD4, CDC42BPA, CDC50B, CDH11, CECR2, CENPS-CORT, CEP164, CEP192, CEP57, CFAP68, CFAP70, CFLAR, CFP, CHAC1, CHD6, CHERP, CHN1, CIDEC, CIMIP2A, CLDN14, CLDN15, CLDN3, CLDND1, CLHC1, CMC4, CMYA5, CNGA1, COCH, COL25A1, COL9A3, COMT, COPS2, COX6A2, CPEB2, CRYL1, CRYZL1, CTHRC1, CTSO, CWC27, CXCL14, CYB561, CYB5D2, CYCS, CYP11A1, CYP27A1, CYP2C8, CYP2D6, CYP2R1, CYP4F11, CYP4F12, CYP4F2, CYP8B1, CYSLTR2, CYTIP, DAAM2, DBT, DCDC1, DCST1, DDX18, DDX43, DECR1, DEFA1, DEFA1B, DGCR6L, DHCR24, DHFR2, DHTKD1, DIP2A, DLEC1, DMGDH, DMXL2, DNAH1, DNAJB11, DNAJC18, DNAJC19, DPYS, DRD4, DYNC2H1, ECI1, EDNRA, EFCAB7, EFNA3, EFNB2, EIF2D, EIF3J, EIF4E, EMP2, ENDOV, ENKUR, ENPP1, ENTPD7, ENTPD8, ENTR1, EPB41L5, EPOR, EPS15, ERG28, ERO1B, ESM1, ETAA1, ETF1, ETNK2, ETS1, EXOC3L4, EXOG, EYA2, F10, FAM111A, FAM162B, FAM219B, FAM227A, FAM3C, FAM43B, FAM50A, FAM86B1, FAM86B2, FAT4, FAXDC2, FBLN7, FBXL7, FBXO17, FBXO3, FBXO7, FEM1C, FETUB, FGF2, FGF21, FHIP1B, FHL2, FICD, FIGNL1, FLG, FLVCR2, FMO3, FMR1, FOXP3, FOXRED1, FPR3, FRS3, FUT1, G0S2, GAB1, GAL3ST1, GALE, GALNT3, GAMT, GANC, GAR1, GARNL3, GASK1B, GBA3, GBE1, GCAT, GCLC, GDAP1, GDF7, GDPD4, GEMIN4, GFRA3, GHRHR, GJA4, GJC1, GK, GLCE, GLI1, GLIPR1L2, GLOD5, GLS2, GLYAT, GLYCTK, GMFB, GMPPB, GNAS, GNE, GNL3, GNMT, GOLGA2, GOLGA7B, GOLGA8A, GOLGA8M, GOLGA8O, GOLGA8Q, GOLGA8R, GPLD1, GPR162, GPR171, GPR183, GPR4, GPR55, GPR75, GPR88, GPT, GRAMD1C, GRHL3, GRHPR, GSAP, GSDMB, GSTK1, GSTO1, GSTO2, GSTZ1, GTF2F2, GTPBP6, H2BC4, H3-7, HAAO, HACE1, HCFC1R1, HCN2, HDAC4, HECTD1, HELZ, HGSNAT, HJV, HLTF, HMGN5, HNF4A, HOGA1, HOMER1, HPS5, HSD17B10, HSD3B2, HSPA13, HSPA5, HTR2A, HYOU1, IDNK, IER3, IFFO2, IFNGR1, IFT80, IGFBP2, IGSF23, IGSF9, IKBIP, IKZF5, IL6R, IMMP2L, IMPA1, IMPG2, INHBA, INHBE, INMT, INO80E, INTS6, INTU, IP6K2, IPO13, IQCK, IRAK1BP1, ISM1, ISY1, ITIH4, ITPRID2, ITPRIPL2, IYD, IZUMO4, KANSL1, KAT6B, KBTBD6, KCNIP2, KCNJ11, KCNJ16, KCNJ4, KCTD3, KDM6B, KIAA1191, KIAA1328, KIF13A, KIF20B, KIF21A, KIF7, KIFAP3, KLF15, KLHDC9, KLHL41, KLRG1, KNG1, KNL1, KRABD1, KREMEN1, KRTAP5-7, LCAT, LCMT2, LCN12, LDHD, LEMD2, LEPROTL1, LGR5, LIG4, LIMD1, LMBRD1, LMF1, LMO7, LPA, LPP, LRBA, LRP11, LRRK2, LSAMP, LTV1, LY6E, LYNX1, LYNX1-SLURP2, LYPD1, LYRM9, LYZ, LZTS3, MACROH2A2, MAFK, MAGI1, MANF, MAOA, MAPK13, MARK2, MARS1, MARVELD3, MAST2, MATCAP2, MBD5, MCRIP1, MDN1, MDP1, MED11, MED29, MED9, MET, METTL2B, METTL8, MFRP, MGME1, MGMT, MICA, MICAL3, MICALL1, MIGA1, MINDY4, MIS12, MLLT1, MLLT11, MLXIP, MMD, MMP24, MMUT, MOSPD1, MOV10L1, MPDZ, MPHOSPH9, MPI, MPPE1, MPST, MREG, MRM2, MRNIP, MS4A4E, MSC, MSN, MSRB1, MSX1, MT1X, MTDH, MTFP1, MTG2, MYCL, MYCT1, MYEOV, MYH7B, MYO16, MYO1A, MYO1B, MYOM1, MYSM1, NAA80, NAALADL2, NAGPA, NAGS, NAIP, NBPF12, NBPF14, NDUFA5, NDUFAF3, NDUFAF4, NDUFB9, NEK3, NETO2, NFYC, NHERF2, NHLRC3, NINL, NIPAL1, NIPSNAP2, NIPSNAP3A, NIT1, NLRP11, NMRAL1, NOL10, NOL3, NOS1AP, NOTCH2, NOTUM, NPHP4, NPR3, NR1I3, NRBP2, NRP1, NRP2, NSUN7, NTS, NUDT13, NUMA1, NUTM2G, OGA, OPHN1, OSTC, OTC, P2RX3, P2RX6, P2RY10, P2RY2, P4HA1, P4HTM, PACC1, PAFAH1B1, PAICS, PAIP1, PAK1IP1, PALMD, PANK4, PARP16, PARVB, PATZ1, PBLD, PCCB, PCDH17, PCDHGA8, PCK2, PCOLCE, PCYT2, PDE4A, PDLIM2, PECR, PER1, PER3, PEX11G, PFKFB1, PFKFB3, PGAP2, PGLYRP2, PHAF1, PHF23, PHF8, PHLPP1, PID1, PIGV, PIK3R6, PIPOX, PKHD1, PKN2, PLA2G6, PLAG1, PLEKHA5, PLIN1, PLIN2, PLPP7, PMEL, PMM1, PNPLA2, POLR2J3, PON3, PPIL1, PPIL3, PPP1R1C, PRKCE, PRODH2, PRR5-ARHGAP8, PRSS3, PSD, PSMD11, PSTK, PTGR2, PTGR3, PTK2B, PTPN21, PUM3, QPCTL, RAB29, RAB37, RAB3C, RAB5B, RAB7A, RABGAP1L, RAD9B, RALB, RANBP10, RANBP17, RAP2A, RASGRP3, RASL10B, RBL2, RBM34, RBM41, RBM43, RBP4, RBPJ, RCC1, REELD1, RETREG1, REXO5, RFC5, RFPL2, RFTN1, RGL3, RGS9, RHCE, RHOB, RHOT1, RIDA, RINL, RNASE13, RNASE4, RND3, RNF4, RNPEP, RPIA, RRAD, RRS1, RSPH9, RTKN, RTL8A, RTP3, RUMY1, RUNDC3B, SARDH, SAXO4, SCML4, SCN11A, SCN9A, SCP2, SCRN2, SCUBE1, SDK1, SEC14L2, SEC14L6, SEC16A, SEC23A, SEC23B, SEC24D, SEC61G, SELENBP1, SELENOS, SELENOT, SEMA3F, SEMA4G, SENP8, SERF1B, SERGEF, SERPINA6, SERPINC1, SERTM2, SETD5, SETMAR, SEZ6L2, SF3B1, SGCB, SGK1, SH2D6, SH3BP5, SHH, SHISA4, SHPRH, SIGLEC11, SIGLEC16, SLC10A1, SLC16A4, SLC23A1, SLC25A23, SLC25A24, SLC25A32, SLC25A36, SLC25A46, SLC27A5, SLC28A2, SLC30A5, SLC34A1, SLC37A4, SLC38A3, SLC39A11, SLC48A1, SLC4A2, SLC51A, SLC67A1, SLC6A9, SLC7A11, SLC7A6, SLCO2B1, SLITRK6, SMC1A, SMIM10L2B, SMTNL1, SNAI2, SNRPD1, SNX19, SORBS3, SORCS2, SORD, SOWAHA, SP1, SPATA6, SPEF2, SPRING1, SPRYD4, SRFBP1, SRGAP3, SRP19, SRPK3, SRPRB, SSR3, SSTR2, STARD3NL, STC1, STEAP2, STIMATE-MUSTN1, STOX2, STPG3, STX1B, SULT1A1, SULT1A2, SV2B, SWSAP1, SYBU, SYNM, SYS1, SYT11, SYT17, TADA2A, TAF13, TAF15, TAF1A, TAFA5, TAGAP, TARS2, TAS2R4, TAT, TBC1D12, TBC1D2B, TBC1D3G, TBC1D5, TBCC, TBL1X, TBX10, TCEA2, TCEAL2, TCEAL9, TCF3, TCP10L, TCTN1, TDRD15, TECR, TF, TGFB2, THAP5, THRSP, TICAM2, TIGAR, TM7SF2, TMA16, TMED7-TICAM2, TMED8, TMEM116, TMEM126B, TMEM138, TMEM141, TMEM178A, TMEM231, TMEM25, TMEM256, TMEM265, TMEM272, TMEM33, TMEM35B, TMEM63C, TMEM82, TMEM86B, TMEM8B, TNRC6A, TNS2, TOB1, TOM1L1, TOMM40L, TOR1AIP1, TOR1AIP2, TOX, TP53RK, TPCN1, TPD52, TPPP2, TRABD2B, TRAF6, TRANK1, TRAPPC9, TREX1, TRIM10, TRIM52, TRIQK, TRPM8, TSC1, TSHR, TSNAX, TSSK4, TST, TSTD1, TTBK1, TTC17, TTC36, TUBE1, TUBGCP3, TUT1, TUT7, TWF2, TXK, UACA, UBB, UBE2J1, UBE2L6, UGT1A9, ULBP2, UROC1, UTP3, VAV2, VEGFC, VNN1, VWA5A, WASHC1, WDR17, WDR26, WDR37, WDR83OS, WNT11, WNT9B, WWOX, XK, XPOT, YRDC, ZBTB16, ZBTB34, ZBTB43, ZC3H11C, ZC3H12B, ZC3H14, ZC4H2, ZDHHC19, ZDHHC23, ZFP69B, ZFP92, ZIC4, ZMYND12, ZNF138, ZNF160, ZNF263, ZNF277, ZNF285, ZNF33A, ZNF345, ZNF385C, ZNF396, ZNF397, ZNF404, ZNF528, ZNF575, ZNF585B, ZNF596, ZNF667, ZNF672, ZNF696, ZNF765, ZNF771, ZNF784, ZNF821, ZNF845, ZNG1C, ZNG1E, ZNG1F, ZNHIT1, ZSCAN16, ZSCAN30, ZYG11A, ZYG11B

Column: MCO2-5-e588-s001.xlsx-S1-MaS-DEGs-Unnamed_9
Genes (960): A1BG, AADAT, AASS, ABCA13, ABCA6, ABCA9, ABCB11, ABCC6, ABCG5, ABCG8, ABHD10, ABHD14A, ABHD17B, ABI1, ABTB2, ACADL, ACADSB, ACAT2, ACKR3, ACOX2, ACSF2, ACSM5, ACTR3B, ACVR1, ACY3, ADAM11, ADAMTS17, ADAMTS3, ADAMTS4, ADGRA3, ADHFE1, ADORA2A, ADORA3, ADPRH, ADPRM, AFDN, AGMO, AGXT, AHCYL1, AKAP10, AKAP5, AKAP6, AKR1A1, AKR1C8, AKR1E2, AKR7A3, AKTIP, ALDH7A1, ALDH8A1, ALDOC, ALG13, ALG2, ANGEL1, ANKAR, ANKRD28, ANKRD33B, ANOS1, ANXA13, ANXA5, ANXA6, AP1S3, AP5M1, APLNR, APOA4, APOE, APOL5, APTX, AQP1, ARFIP2, ARG1, ARHGAP18, ARHGAP32, ARHGAP33, ARHGEF3, ARHGEF9, ARID3C, ARID4A, ARL1, ARMC1, ARMCX3, ARMCX4, ARPC5L, ARPP21, ART4, ASF1A, ASGR2, ASIP, ASPDH, ASS1, ASTN1, ATG5, ATP13A3, ATP1B3, ATP5IF1, ATP5PO, ATXN3, AUTS2, AZU1, BACE1, BAZ2A, BBLN, BBOF1, BCKDHB, BCL11B, BCL2L2, BCL6B, BCO1, BCO2, BDH1, BDNF, BEAN1, BEX5, BHMT, BHMT2, BLK, BMP8A, BPGM, BPHL, BPNT1, BRD3, BRIP1, BTBD8, BTC, BTF3L4, BTRC, BYSL, C11orf52, C12orf60, C12orf76, C17orf100, C1RL, C1orf210, C1orf53, C1orf56, C21orf58, C2orf72, C3orf62, C6, C6orf62, C8orf82, CA14, CACHD1, CACNA1H, CADM4, CAMK1D, CAND2, CANX, CARD8, CARF, CARS1, CASTOR1, CBARP, CBX1, CCDC125, CCDC14, CCDC149, CCDC180, CCDC181, CCDC191, CCDC32, CCDC38, CCDC69, CCDC86, CCL14, CCL16, CCNB1IP1, CCNG1, CCNG2, CCNT1, CCNT2, CD200, CD28, CD4, CDC42BPA, CDC50B, CDH11, CECR2, CENPS-CORT, CEP164, CEP192, CEP57, CFAP68, CFAP70, CFLAR, CFP, CHAC1, CHD6, CHERP, CHN1, CIDEC, CIMIP2A, CLDN14, CLDN15, CLDN3, CLDND1, CLHC1, CMC4, CMYA5, CNGA1, COCH, COL25A1, COL9A3, COMT, COPS2, COX6A2, CPEB2, CRYL1, CRYZL1, CTHRC1, CTSO, CWC27, CXCL14, CYB561, CYB5D2, CYCS, CYP11A1, CYP27A1, CYP2C8, CYP2D6, CYP2R1, CYP4F11, CYP4F12, CYP4F2, CYP8B1, CYSLTR2, CYTIP, DAAM2, DBT, DCDC1, DCST1, DDX18, DDX43, DECR1, DEFA1, DEFA1B, DGCR6L, DHCR24, DHFR2, DHTKD1, DIP2A, DLEC1, DMGDH, DMXL2, DNAH1, DNAJB11, DNAJC18, DNAJC19, DPYS, DRD4, DYNC2H1, ECI1, EDNRA, EFCAB7, EFNA3, EFNB2, EIF2D, EIF3J, EIF4E, EMP2, ENDOV, ENKUR, ENPP1, ENTPD7, ENTPD8, ENTR1, EPB41L5, EPOR, EPS15, ERG28, ERO1B, ESM1, ETAA1, ETF1, ETNK2, ETS1, EXOC3L4, EXOG, EYA2, F10, FAM111A, FAM162B, FAM219B, FAM227A, FAM3C, FAM43B, FAM50A, FAM86B1, FAM86B2, FAT4, FAXDC2, FBLN7, FBXL7, FBXO17, FBXO3, FBXO7, FEM1C, FETUB, FGF2, FGF21, FHIP1B, FHL2, FICD, FIGNL1, FLG, FLVCR2, FMO3, FMR1, FOXP3, FOXRED1, FPR3, FRS3, FUT1, G0S2, GAB1, GAL3ST1, GALE, GALNT3, GAMT, GANC, GAR1, GARNL3, GASK1B, GBA3, GBE1, GCAT, GCLC, GDAP1, GDF7, GDPD4, GEMIN4, GFRA3, GHRHR, GJA4, GJC1, GK, GLCE, GLI1, GLIPR1L2, GLOD5, GLS2, GLYAT, GLYCTK, GMFB, GMPPB, GNAS, GNE, GNL3, GNMT, GOLGA2, GOLGA7B, GOLGA8A, GOLGA8M, GOLGA8O, GOLGA8Q, GOLGA8R, GPLD1, GPR162, GPR171, GPR183, GPR4, GPR55, GPR75, GPR88, GPT, GRAMD1C, GRHL3, GRHPR, GSAP, GSDMB, GSTK1, GSTO1, GSTO2, GSTZ1, GTF2F2, GTPBP6, H2BC4, H3-7, HAAO, HACE1, HCFC1R1, HCN2, HDAC4, HECTD1, HELZ, HGSNAT, HJV, HLTF, HMGN5, HNF4A, HOGA1, HOMER1, HPS5, HSD17B10, HSD3B2, HSPA13, HSPA5, HTR2A, HYOU1, IDNK, IER3, IFFO2, IFNGR1, IFT80, IGFBP2, IGSF23, IGSF9, IKBIP, IKZF5, IL6R, IMMP2L, IMPA1, IMPG2, INHBA, INHBE, INMT, INO80E, INTS6, INTU, IP6K2, IPO13, IQCK, IRAK1BP1, ISM1, ISY1, ITIH4, ITPRID2, ITPRIPL2, IYD, IZUMO4, KANSL1, KAT6B, KBTBD6, KCNIP2, KCNJ11, KCNJ16, KCNJ4, KCTD3, KDM6B, KIAA1191, KIAA1328, KIF13A, KIF20B, KIF21A, KIF7, KIFAP3, KLF15, KLHDC9, KLHL41, KLRG1, KNG1, KNL1, KRABD1, KREMEN1, KRTAP5-7, LCAT, LCMT2, LCN12, LDHD, LEMD2, LEPROTL1, LGR5, LIG4, LIMD1, LMBRD1, LMF1, LMO7, LPA, LPP, LRBA, LRP11, LRRK2, LSAMP, LTV1, LY6E, LYNX1, LYNX1-SLURP2, LYPD1, LYRM9, LYZ, LZTS3, MACROH2A2, MAFK, MAGI1, MANF, MAOA, MAPK13, MARK2, MARS1, MARVELD3, MAST2, MATCAP2, MBD5, MCRIP1, MDN1, MDP1, MED11, MED29, MED9, MET, METTL2B, METTL8, MFRP, MGME1, MGMT, MICA, MICAL3, MICALL1, MIGA1, MINDY4, MIS12, MLLT1, MLLT11, MLXIP, MMD, MMP24, MMUT, MOSPD1, MOV10L1, MPDZ, MPHOSPH9, MPI, MPPE1, MPST, MREG, MRM2, MRNIP, MS4A4E, MSC, MSN, MSRB1, MSX1, MT-ATP6, MT-ND3, MT1X, MTDH, MTFP1, MTG2, MYCL, MYCT1, MYEOV, MYH7B, MYO16, MYO1A, MYO1B, MYOM1, MYSM1, NAA80, NAALADL2, NAGPA, NAGS, NAIP, NBPF12, NBPF14, NDUFA5, NDUFAF3, NDUFAF4, NDUFB9, NEK3, NETO2, NFYC, NHERF2, NHLRC3, NINL, NIPAL1, NIPSNAP2, NIPSNAP3A, NIT1, NLRP11, NMRAL1, NOL10, NOL3, NOS1AP, NOTCH2, NOTUM, NPHP4, NPR3, NR1I3, NRBP2, NRP1, NRP2, NSUN7, NTS, NUDT13, NUMA1, NUTM2G, OGA, OPHN1, OSTC, OTC, P2RX3, P2RX6, P2RY10, P2RY2, P4HA1, P4HTM, PACC1, PAFAH1B1, PAICS, PAIP1, PAK1IP1, PALMD, PANK4, PARP16, PARVB, PATZ1, PBLD, PCCB, PCDH17, PCDHGA8, PCK2, PCOLCE, PCYT2, PDE4A, PDLIM2, PECR, PER1, PER3, PEX11G, PFKFB1, PFKFB3, PGAP2, PGLYRP2, PHAF1, PHF23, PHF8, PHLPP1, PID1, PIGV, PIK3R6, PIPOX, PKHD1, PKN2, PLA2G6, PLAG1, PLEKHA5, PLIN1, PLIN2, PLPP7, PMEL, PMM1, PNPLA2, POLR2J3, PON3, PPIL1, PPIL3, PPP1R1C, PRKCE, PRODH2, PRR5-ARHGAP8, PRSS3, PSD, PSMD11, PSTK, PTGR2, PTGR3, PTK2B, PTPN21, PUM3, QPCTL, RAB29, RAB37, RAB3C, RAB5B, RAB7A, RABGAP1L, RAD9B, RALB, RANBP10, RANBP17, RAP2A, RASGRP3, RASL10B, RBL2, RBM34, RBM41, RBM43, RBP4, RBPJ, RCC1, REELD1, RETREG1, REXO5, RFC5, RFPL2, RFTN1, RGL3, RGS5, RGS9, RHCE, RHOB, RHOT1, RIDA, RINL, RNASE13, RNASE4, RND3, RNF4, RNPEP, RPIA, RRAD, RRS1, RSPH9, RTKN, RTL8A, RTP3, RUMY1, RUNDC3B, SARDH, SAXO4, SCML4, SCN11A, SCN9A, SCP2, SCRN2, SCUBE1, SDK1, SEC14L2, SEC14L6, SEC16A, SEC23A, SEC23B, SEC24D, SEC61G, SELENBP1, SELENOS, SELENOT, SEMA3F, SEMA4G, SENP8, SERF1B, SERGEF, SERPINA6, SERPINC1, SERTM2, SETD5, SETMAR, SEZ6L2, SF3B1, SGCB, SGK1, SH2D6, SH3BP5, SHH, SHISA4, SHPRH, SIGLEC11, SIGLEC16, SLC10A1, SLC16A4, SLC23A1, SLC25A23, SLC25A24, SLC25A32, SLC25A36, SLC25A46, SLC27A5, SLC28A2, SLC30A5, SLC34A1, SLC37A4, SLC38A3, SLC39A11, SLC48A1, SLC4A2, SLC51A, SLC67A1, SLC6A9, SLC7A11, SLC7A6, SLCO2B1, SLITRK6, SMC1A, SMIM10L2B, SMTNL1, SNAI2, SNRPD1, SNX19, SORBS3, SORCS2, SORD, SOWAHA, SP1, SPATA6, SPEF2, SPRING1, SPRYD4, SRFBP1, SRGAP3, SRP19, SRPK3, SRPRB, SSR3, SSTR2, STARD3NL, STC1, STEAP2, STIMATE-MUSTN1, STOX2, STPG3, STX1B, SULT1A1, SULT1A2, SV2B, SWSAP1, SYBU, SYNM, SYS1, SYT11, SYT17, TADA2A, TAF13, TAF15, TAF1A, TAFA5, TAGAP, TARS2, TAS2R4, TAT, TBC1D12, TBC1D2B, TBC1D3G, TBC1D5, TBCC, TBL1X, TBX10, TCEA2, TCEAL2, TCEAL9, TCF3, TCP10L, TCTN1, TDRD15, TECR, TF, TGFB2, THAP5, THRSP, TICAM2, TIGAR, TM7SF2, TMA16, TMED7-TICAM2, TMED8, TMEM116, TMEM126B, TMEM138, TMEM141, TMEM178A, TMEM231, TMEM25, TMEM256, TMEM265, TMEM272, TMEM33, TMEM35B, TMEM63C, TMEM82, TMEM86B, TMEM8B, TNRC6A, TNS2, TOB1, TOM1L1, TOMM40L, TOR1AIP1, TOR1AIP2, TOX, TP53RK, TPCN1, TPD52, TPPP2, TRABD2B, TRAF6, TRANK1, TRAPPC9, TREX1, TRIM10, TRIM52, TRIQK, TRPM8, TSC1, TSHR, TSNAX, TSSK4, TST, TSTD1, TTBK1, TTC17, TTC36, TUBE1, TUBGCP3, TUT1, TUT7, TWF2, TXK, UACA, UBB, UBE2J1, UBE2L6, UGT1A9, ULBP2, UROC1, UTP3, VAV2, VEGFC, VNN1, VWA5A, WASHC1, WDR17, WDR26, WDR37, WDR83OS, WNT11, WNT9B, WWOX, XK, XPOT, YRDC, ZBTB16, ZBTB34, ZBTB43, ZC3H12B, ZC3H14, ZC4H2, ZDHHC19, ZDHHC23, ZFP69B, ZFP92, ZIC4, ZMYND12, ZNF138, ZNF160, ZNF263, ZNF277, ZNF285, ZNF33A, ZNF345, ZNF385C, ZNF396, ZNF397, ZNF404, ZNF528, ZNF575, ZNF585B, ZNF596, ZNF667, ZNF672, ZNF696, ZNF765, ZNF771, ZNF784, ZNF821, ZNF845, ZNG1E, ZNG1F, ZNHIT1, ZSCAN16, ZSCAN30, ZYG11A, ZYG11B

Column: MCO2-5-e588-s001.xlsx-S2-GF-DEGs-Table_S2_Differentially_expressed_genes_associated_with_graft_failure
Genes (607): AADAC, ABCA6, ABCB1, ABCB10, ABCC2, ACADL, ACADSB, ACAT2, ACKR2, ACOT11, ACOT2, ACSL5, ACSM2A, ACVR1, ACY1, ACYP1, ADAM11, ADAM20, ADAMTS14, ADGRG3, ADGRG6, ADGRG7, ADRA1A, AFAP1L1, AFM, AFP, AGAP4, AGMO, AGT, AKR1A1, AKR1E2, ALAS1, ALDH1B1, ALDH5A1, ALKBH6, ANG, ANGPT4, ANGPTL4, ANKDD1B, ANKRD28, ANP32E, AP1S2, ARG2, ARHGDIB, ARMC5, ARSG, ARSL, ASAH1, ASNS, ASPDH, ASRGL1, ATF3, ATL3, ATP5MC2, ATPSCKMT, B3GNT5, BAG3, BATF, BEND3, BEX5, BLOC1S2, BOLA2, BOLA2B, BPHL, BRCC3, BRWD1, BTBD19, C11orf97, C12orf75, C1QTNF2, C1QTNF4, C2CD5, C2orf42, C3orf80, C3orf85, C6, C9orf40, CABYR, CACNA1I, CALM1, CALN1, CAMLG, CARNS1, CARS2, CASP2, CASP7, CASQ1, CAT, CBFA2T3, CBFB, CBR3, CCDC110, CCDC126, CCDC137, CCDC138, CCDC15, CCDC152, CCL16, CCL20, CD177, CD8A, CDIN1, CDKN1A, CDNF, CEP57, CGN, CHAC1, CHRDL2, CIMIP2A, CLCC1, COBLL1, COG5, COMT, CPT1B, CRY2, CRYAA, CTNNBL1, CTNND1, CTSO, CTSW, CTTNBP2NL, CUTC, CYP21A2, CYP27A1, CYP2C9, CYP2D6, CYP3A5, CYP4A11, CYP51A1, CYP7A1, CYP7B1, CYP8B1, DBH, DCAF8, DENND10, DHFR, DHX34, DIS3L, DLEC1, DMBT1, DMGDH, DNAH5, DNAH7, DNAJA4, DOC2B, DOK1, DPY19L3, DPYS, DPYSL2, DRC11, DRC2, DUOX2, DUSP26, DUSP8, EBF3, EBP, ECH1, ECHDC3, EDEM3, EDIL3, EFCAB14, EGFLAM, EHHADH, EIF4E3, ELOVL6, EMILIN2, ENTPD5, ENTPD8, ENY2, EPM2AIP1, EPRS1, ERG28, ERRFI1, ESCO1, ESS2, ESYT3, ETFB, EVPLL, EXOC3L4, EXOSC6, EYA2, F5, FABP1, FAM110A, FAM171A2, FAM43A, FAM76B, FANK1, FARS2, FBP1, FBXO45, FCGR1A, FCGR2A, FCGR3B, FGF10, FHL2, FKBP9, FLACC1, FOLR3, FPR1, FRS3, FSIP1, FSTL3, FUOM, FUT8, FXN, FYB2, FYN, GALE, GALK1, GAMT, GAN, GARNL3, GASK1B, GBP7, GCOM1, GDF15, GDI1, GDNF, GLOD5, GLP2R, GLRB, GLUD1, GLUL, GMPPB, GOLGA8O, GOLGA8Q, GPD1, GPR143, GPR65, GPR75, GRIK5, GRTP1, GSKIP, GSTK1, GYS2, H2AC25, H3-5, H3-7, HAAO, HACD4, HAGH, HAO1, HAO2, HCK, HDAC4, HEMK1, HERC4, HEXIM2, HIF1A, HJV, HNRNPA1L2, HOXA2, HOXB2, HRH2, HSD17B13, HSD3B2, HSF1, HSPA1A, HSPA4L, HSPA6, HSPB1, HSPB2, IAPP, ICAM1, ICAM4, IER5L, IFFO2, IFI16, IFI27L2, IFT20, IFT43, IFT88, IGSF8, IKZF4, IL12A, IL18BP, IL3RA, IL6R, INSR, ITGB1BP1, ITPRID2, JAKMIP2, JCAD, KAT6A, KCNK13, KCTD18, KIAA0825, KIF13A, KIF20B, KIF21B, KIF5C, KIFAP3, KIFC3, KLHDC1, KLHL4, KLHL41, KLLN, KLRB1, KMT5A, KMT5B, KREMEN1, LACC1, LAIR1, LARP6, LAYN, LEF1, LHX4, LIPE, LIPT2, LOC102724652, LOC128125822, LPCAT4, LPIN3, LRBA, LRCOL1, LRRN4CL, LY6E, LY96, LYL1, MAB21L4, MAFK, MAMSTR, MAN2A2, MAP1LC3B2, MAP7D3, MAPT, MATCAP2, MATK, MBTD1, MDH1B, MDN1, MED7, MED9, MGMT, MGRN1, MICAL3, MIPEP, MLH3, MMP16, MMP25, MMP8, MNDA, MPHOSPH9, MPND, MRNIP, MRPL30, MRPL43, MSH3, MTFP1, MTMR11, MTTP, MUC4, MYO9A, N4BP2, NCAPD3, NDRG2, NEIL1, NETO2, NFE2L2, NGEF, NOS1AP, NPIPA5, NPNT, NR1I2, NRBP2, ORC2, P2RY11, P4HA2, PACSIN2, PAOX, PAQR3, PCBP1, PCGF1, PDK4, PDLIM2, PDLIM5, PEAR1, PEMT, PER1, PET117, PEX14, PEX5, PFKFB1, PFKP, PGAP4, PGLYRP1, PGLYRP2, PHF20L1, PHF8, PHLPP1, PI3, PIEZO2, PIM3, PIPOX, PKIB, PKLR, PKN2, PKNOX1, PKP2, PLA2G4C, PLB1, PLCXD3, PLEKHA8, PLEKHM1, PLK5, PLOD3, PLS3, PLSCR3, PMS2, PNMA1, PODXL, POLD3, POLR1H, PPM1J, PPP1R12B, PPP1R15A, PPP1R1C, PPP2R2D, PREPL, PRKN, PRR19, PRR4, PRXL2A, PSEN1, PTAR1, PTGDR, PTGDR2, PTGFR, PTPRJ, PUS10, PYY, QPCT, QPCTL, RAB2A, RAB31, RABGAP1, RAD9B, RANBP3L, RAP1A, RAP1GDS1, RARRES1, RBM41, RBMX2, RCL1, REEP6, RETN, RFPL1, RGPD1, RHCE, RHOB, RIPOR3, RNF10, RNF152, RPGRIP1, RRAS2, RUFY2, RXRG, S100A8, S100A9, SAPCD1, SAXO2, SC5D, SCGB2B2, SELENOP, SEMA4G, SENP8, SERF1B, SERPINA11, SERPINH1, SERTAD3, SERTM2, SFXN2, SH2D1B, SKIDA1, SLC10A1, SLC16A6, SLC22A11, SLC24A4, SLC25A1, SLC25A18, SLC30A10, SLC35G1, SLC37A4, SLC38A9, SLC39A5, SLC4A10, SLC7A11, SLC9A7, SLCO1B1, SLCO2B1, SLCO3A1, SMIM1, SMIM10L2B, SMPDL3B, SNAP23, SOCS1, SORBS3, SORD, SOX4, SP1, SPIN1, SPINK1, SPMIP6, SPNS3, SPP2, SPRED3, SPRING1, SPSB1, SPSB2, SPTBN5, SPTLC3, SRD5A1, SRF, ST6GALNAC2, ST7L, ST8SIA3, STRBP, STXBP4, SULT2A1, SYBU, SYNPO2, TADA1, TBC1D2B, TCEA1, TCEAL9, TDO2, TEAD4, TEKT5, TEN1, TES, TF, TGFB2, TGIF2-RAB5IF, TGM3, THRSP, TIGD4, TIMM23B, TLE2, TLR4, TM2D3, TMEM132A, TMEM141, TMEM150C, TMEM151B, TMEM156, TMEM171, TMEM178B, TMEM225B, TMEM273, TMEM37, TMEM71, TMEM82, TNFRSF12A, TNFRSF18, TP53TG5, TP63, TRAF2, TRAPPC9, TRIM50, TRIM52, TRIM59, TRIM6, TRPM3, TSC22D3, TSKU, TTC19, TUBA3D, TUFT1, TXLNB, UBAP1L, UMAD1, USP3, UTP3, UTS2, UVSSA, VGLL4, VIRMA, VPS4B, VWA8, WARS1, WSB2, XCL2, XPOT, YTHDC1, ZBTB10, ZC3H12A, ZC4H2, ZFP62, ZFP69B, ZKSCAN1, ZNF146, ZNF250, ZNF268, ZNF319, ZNF341, ZNF396, ZNF544, ZNF561, ZNF562, ZNF589, ZNF625, ZNF649, ZNF665, ZNF718, ZNF827, ZZZ3

Column: MCO2-5-e588-s001.xlsx-S2-GF-DEGs-Unnamed_9
Genes (607): AADAC, ABCA6, ABCB1, ABCB10, ABCC2, ACADL, ACADSB, ACAT2, ACKR2, ACOT11, ACOT2, ACSL5, ACSM2A, ACVR1, ACY1, ACYP1, ADAM11, ADAM20, ADAMTS14, ADGRG3, ADGRG6, ADGRG7, ADRA1A, AFAP1L1, AFM, AFP, AGAP4, AGMO, AGT, AKR1A1, AKR1E2, ALAS1, ALDH1B1, ALDH5A1, ALKBH6, ANG, ANGPT4, ANGPTL4, ANKDD1B, ANKRD28, ANP32E, AP1S2, ARG2, ARHGDIB, ARMC5, ARSG, ARSL, ASAH1, ASNS, ASPDH, ASRGL1, ATF3, ATL3, ATP5MC2, ATPSCKMT, B3GNT5, BAG3, BATF, BEND3, BEX5, BLOC1S2, BOLA2, BOLA2B, BPHL, BRCC3, BRWD1, BTBD19, C11orf97, C12orf75, C1QTNF2, C1QTNF4, C2CD5, C2orf42, C3orf80, C3orf85, C6, C9orf40, CABYR, CACNA1I, CALM1, CALN1, CAMLG, CARNS1, CARS2, CASP2, CASP7, CASQ1, CAT, CBFA2T3, CBFB, CBR3, CCDC110, CCDC126, CCDC137, CCDC138, CCDC15, CCDC152, CCL16, CCL20, CD177, CD8A, CDIN1, CDKN1A, CDNF, CEP57, CGN, CHAC1, CHRDL2, CIMIP2A, CLCC1, COBLL1, COG5, COMT, CPT1B, CRY2, CRYAA, CTNNBL1, CTNND1, CTSO, CTSW, CTTNBP2NL, CUTC, CYP21A2, CYP27A1, CYP2C9, CYP2D6, CYP3A5, CYP4A11, CYP51A1, CYP7A1, CYP7B1, CYP8B1, DBH, DCAF8, DENND10, DHFR, DHX34, DIS3L, DLEC1, DMBT1, DMGDH, DNAH5, DNAH7, DNAJA4, DOC2B, DOK1, DPY19L3, DPYS, DPYSL2, DRC11, DRC2, DUOX2, DUSP26, DUSP8, EBF3, EBP, ECH1, ECHDC3, EDEM3, EDIL3, EFCAB14, EGFLAM, EHHADH, EIF4E3, ELOVL6, EMILIN2, ENTPD5, ENTPD8, ENY2, EPM2AIP1, EPRS1, ERG28, ERRFI1, ESCO1, ESS2, ESYT3, ETFB, EVPLL, EXOC3L4, EXOSC6, EYA2, F5, FABP1, FAM110A, FAM171A2, FAM43A, FAM76B, FANK1, FARS2, FBP1, FBXO45, FCGR1A, FCGR2A, FCGR3B, FGF10, FHL2, FKBP9, FLACC1, FOLR3, FPR1, FRS3, FSIP1, FSTL3, FUOM, FUT8, FXN, FYB2, FYN, GALE, GALK1, GAMT, GAN, GARNL3, GASK1B, GBP7, GCOM1, GDF15, GDI1, GDNF, GLOD5, GLP2R, GLRB, GLUD1, GLUL, GMPPB, GOLGA8O, GOLGA8Q, GPD1, GPR143, GPR65, GPR75, GRIK5, GRTP1, GSKIP, GSTK1, GYS2, H2AC25, H3-5, H3-7, HAAO, HACD4, HAGH, HAO1, HAO2, HCK, HDAC4, HEMK1, HERC4, HEXIM2, HIF1A, HJV, HNRNPA1L2, HOXA2, HOXB2, HRH2, HSD17B13, HSD3B2, HSF1, HSPA1A, HSPA4L, HSPA6, HSPB1, HSPB2, IAPP, ICAM1, ICAM4, IER5L, IFFO2, IFI16, IFI27L2, IFT20, IFT43, IFT88, IGSF8, IKZF4, IL12A, IL18BP, IL3RA, IL6R, INSR, ITGB1BP1, ITPRID2, JAKMIP2, JCAD, KAT6A, KCNK13, KCTD18, KIAA0825, KIF13A, KIF20B, KIF21B, KIF5C, KIFAP3, KIFC3, KLHDC1, KLHL4, KLHL41, KLLN, KLRB1, KMT5A, KMT5B, KREMEN1, LACC1, LAIR1, LARP6, LAYN, LEF1, LHX4, LIPE, LIPT2, LOC102724652, LPCAT4, LPIN3, LRBA, LRCOL1, LRRN4CL, LY6E, LY96, LYL1, MAB21L4, MAFK, MAMSTR, MAN2A2, MAP1LC3B2, MAP7D3, MAPT, MATCAP2, MATK, MBTD1, MDH1B, MDN1, MED7, MED9, MGMT, MGRN1, MICAL3, MIPEP, MLH3, MMP16, MMP25, MMP8, MNDA, MPHOSPH9, MPND, MRNIP, MRPL30, MRPL43, MSH3, MTFP1, MTMR11, MTTP, MUC4, MYO9A, N4BP2, NCAPD3, NDRG2, NEIL1, NETO2, NFE2L2, NGEF, NOS1AP, NPIPA5, NPNT, NR1I2, NRBP2, ORC2, P2RY11, P4HA2, PACSIN2, PAOX, PAQR3, PCBP1, PCGF1, PDK4, PDLIM2, PDLIM5, PEAR1, PEMT, PER1, PET117, PEX14, PEX5, PFKFB1, PFKP, PGAP4, PGLYRP1, PGLYRP2, PHF20L1, PHF8, PHLPP1, PI3, PIEZO2, PIM3, PIPOX, PKIB, PKLR, PKN2, PKNOX1, PKP2, PLA2G4C, PLB1, PLCXD3, PLEKHA8, PLEKHM1, PLK5, PLOD3, PLS3, PLSCR3, PMS2, PNMA1, PODXL, POLD3, POLR1H, PPM1J, PPP1R12B, PPP1R15A, PPP1R1C, PPP2R2D, PREPL, PRKN, PRR19, PRR4, PRXL2A, PSEN1, PTAR1, PTGDR, PTGDR2, PTGFR, PTPRJ, PUS10, PYY, QPCT, QPCTL, RAB2A, RAB31, RABGAP1, RAD9B, RANBP3L, RAP1A, RAP1GDS1, RARRES1, RBM41, RBMX2, RCL1, REEP6, RETN, RFPL1, RGPD1, RHCE, RHOB, RIPOR3, RNF10, RNF152, RPGRIP1, RRAS2, RUFY2, RXRG, S100A8, S100A9, SAPCD1, SAXO2, SC5D, SCGB2B2, SELENOP, SEMA4G, SENP8, SERF1B, SERPINA11, SERPINH1, SERTAD3, SERTM2, SFXN2, SH2D1B, SKIDA1, SLC10A1, SLC16A6, SLC22A11, SLC24A4, SLC25A1, SLC25A18, SLC30A10, SLC35G1, SLC37A4, SLC38A9, SLC39A5, SLC4A10, SLC7A11, SLC9A7, SLCO1B1, SLCO2B1, SLCO3A1, SMIM1, SMIM10L2B, SMPDL3B, SNAP23, SOCS1, SOD2, SORBS3, SORD, SOX4, SP1, SPIN1, SPINK1, SPMIP6, SPNS3, SPP2, SPRED3, SPRING1, SPSB1, SPSB2, SPTBN5, SPTLC3, SRD5A1, SRF, ST6GALNAC2, ST7L, ST8SIA3, STRBP, STXBP4, SULT2A1, SYBU, SYNPO2, TADA1, TBC1D2B, TCEA1, TCEAL9, TDO2, TEAD4, TEKT5, TEN1, TES, TF, TGFB2, TGIF2-RAB5IF, TGM3, THRSP, TIGD4, TIMM23B, TLE2, TLR4, TM2D3, TMEM132A, TMEM141, TMEM150C, TMEM151B, TMEM156, TMEM171, TMEM178B, TMEM225B, TMEM273, TMEM37, TMEM71, TMEM82, TNFRSF12A, TNFRSF18, TP53TG5, TP63, TRAF2, TRAPPC9, TRIM50, TRIM52, TRIM59, TRIM6, TRPM3, TSC22D3, TSKU, TTC19, TUBA3D, TUFT1, TXLNB, UBAP1L, UMAD1, USP3, UTP3, UTS2, UVSSA, VGLL4, VIRMA, VPS4B, VWA8, WARS1, WSB2, XCL2, XPOT, YTHDC1, ZBTB10, ZC3H12A, ZC4H2, ZFP62, ZFP69B, ZKSCAN1, ZNF146, ZNF250, ZNF268, ZNF319, ZNF341, ZNF396, ZNF544, ZNF561, ZNF562, ZNF589, ZNF625, ZNF649, ZNF665, ZNF718, ZNF827, ZZZ3
